Paper: PMC9898543
Source: Rummagene, which extracts columns of genes from supplementary tables. Genes are given as human symbols even where the study used another organism, and not in the table's order.

Column: 41467_2023_36311_MOESM3_ESM.xlsx-Sheet1-Unnamed_3
Caption: We applied the brain tissue-trained 3′aTWAS models to the GWAS summary statistics of **1**  Supplementary Data 1
Genes (326): AAGAB ABCF2 ABI2 ACHE ACTL6B ACYP1 ADAM10 ADPRS AGAP2 AGFG2 ALG12 ALMS1 AMFR ANKRD13A AP1B1 APEH APOC2 ARFGAP2 ARL17A ARL17B ARL3 ARSA ATF6B ATG14 ATP2A2 ATP6V0B ATRIP ATXN3 B3GLCT BAIAP2 BCKDK BLOC1S2 BORCS7 BRAF BRD2 BRD8 C12orf43 C15orf40 C15orf61 C17orf58 C19orf12 C3orf38 C4orf33 C6orf136 C9orf72 CACNA1B CADM2 CALU CCDC25 CCDC82 CCDC92 CDIP1 CDK11A CEBPZOS CELF1 CERS1 CERS5 CGREF1 CHMP1A CHMP3 CIAO1 CISD2 CKAP5 CKMT1A CNPY2 CNPY4 COG7 COQ8A CPEB1 CRAT CRTC2 CSNK2B CSTF1 CSTPP1 CTNNB1 CTNND1 CTSB CUL3 CYP2D7 CZIB DAXX DCUN1D1 DDHD2 DDX18 DNAJA1 DNAJC19 DUSP11 DYNC1I2 EEA1 EFTUD2 EIF2B2 ELAC2 ELP4 EMB EMC2 EMCN ENAH ERCC8 ERH F11R FADS1 FAM120A FAM120B FAM76B FAM86B1 FANCI FBXO28 FCGR1A FGFR1 FGFRL1 FMC1 FOXN2 FRMD5 GABRA2 GATAD2A GDF1 GEMIN7 GIGYF2 GLB1L2 GLMN GMPPB GNB5 GOLGA6L4 GPR37 GPX1 GRID1 GRINA HDDC3 HECW2 HEMK2 HIP1R HLA-B HLA-C HLA-DPA1 HLA-DPB1 HLA-DQA1 HLA-DQB1 HLA-DRB1 HLA-DRB5 HMGB1 HP1BP3 HSPA4 HSPA5 IFT22 INA JKAMP KHK LARS1 LINC02210-CRHR1 LLGL1 LMF1 LONP1 LRP8 LSM1 LSM12 LST1 LTBR MANBA MAP1A MAP1LC3A MAP4 MAPDA MAPK1IP1L MAPT MARK2 MARK3 MCTP1 MED8 MFHAS1 MIEF1 MMAB MON1A MPP3 MRPL15 MRPL33 MTCH2 MTMR2 MTMR9 MTRF1L MYO1E NAA80 NAGA NCOR1 NDFIP2 NDUFA2 NDUFA6 NDUFAF7 NECTIN2 NEU1 NGEF NICN1 NPIPB13 NSFL1C NTRK2 NUCKS1 NUDCD3 OGFOD1 PAGR1 PAM PANK4 PARP10 PBX2 PCBP3 PCDH17 PCDH7 PCDHA10 PCDHB10 PCDHGC4 PGS1 PHF1 PHF5A PHKG2 PITPNA PLEKHM1 PLEKHO1 PLIN3 PLPP5 PLRG1 PNPLA2 POLD2 POLR3GL PPDPF PPIL2 PPIP5K2 PPM1G PPME1 PPP1R21 PPP3R1 PPP4C PPP6C PRKCD PSKH1 PTPRF RAB29 RABEP1 RBM6 RBX1 RELT REV3L RFT1 RFTN2 RNF40 RPL13 RPRD2 RPS10-NUDT3 RRP7A SBF1 SCAF1 SCCPDH SDHAF4 SEC23IP SETD1A SETD6 SF3B1 SLC25A27 SLC25A37 SLC33A2 SLC39A3 SMDT1 SMIM15 SMIM45 SMU1 SNCA SNORC SNU13 SNX17 SNX19 SPCS1 SPG7 SRR SSBP2 ST7L STAT6 STIMATE STIMATE-MUSTN1 STRN SVOP SYN2 TANK TAPBP TBL3 THOC3 THOP1 TMA7 TMEM106B TMEM115 TMEM126B TMF1 TOP6BL TPP2 TSNARE1 TTC14 TUBA1C TUBB TXNL4A TYW5 UBA52 UBE2D3 UBE2J2 UBTF UQCC2 USP19 USP35 USP6NL UTP4 VAC14 VAMP2 VPS29 VPS37A VPS4A WAC WDR55 WDR73 WHAMM XRN2 YLPM1 YWHAB ZCCHC8 ZDHHC24 ZDHHC8 ZFYVE21 ZMAT2 ZNF232 ZNF276 ZNF592 ZSWIM7
